Gene lists read by software from the paper's tables and supplementary files (Rummagene). Names were converted to human gene symbols, whatever the organism studied; row order is not kept.

Genes (10): ABCB4, ABCC3, ABCC4, ABCC5, SLC22A4, SLC22A5, SLCO2B1, SLCO3A1, SLCO4A1, TAP1
Column: eh4c00039.nxml-Table_2-receptor

Genes (10): ABCB4, ABCC3, ABCC4, ABCG2, SLC22A4, SLC22A5, SLCO2A1, SLCO2B1, SLCO3A1, SLCO4A1
Column: eh4c00039_si_001.pdf-8-Transporters

Genes (8): ABCB4, ABCC1, ABCC4, ABCG2, SLC22A5, SLCO2B1, SLCO3A1, SLCO4A1
Column: eh4c00039_si_001.pdf-8-Alias

Paper: PMC11503873
